Paper: PMC5849354
Gene lists read by software from the paper's tables and supplementary files (Rummagene). Names were converted to human gene symbols, whatever the organism studied; row order is not kept.

Column: medscimonit-24-1340.nxml--Gene
Caption: of the defects in the atrial septum ranged from 10 mm to 22 mm (**Table 1**)  33 variants in 25 ASD related genes from WES dataVenn analysisTTNHYDINIGSF3ZFPMMYH6FMO5NSD1OBSCNFOXL2NUP188SOX17XPO1KIAA0196EP300ZNF638BBS1ARL6ACVR1VEGFAUSP44FGBBCORSGCDBBS9FIBP
Genes (24): ACVR1, ARL6, BBS1, BBS9, BCOR, EP300, FGB, FIBP, FMO5, FOXL2, HYDIN, IGSF3, MYH6, NSD1, NUP188, OBSCN, SGCD, SOX17, TTN, USP44, VEGFA, WASHC5, XPO1, ZNF638
